Paper: PMC12765286
Source: Rummagene, which extracts columns of genes from supplementary tables. Genes are given as human symbols even where the study used another organism, and not in the table's order.

Column: 12967_2025_7469_MOESM2_ESM.docx-2-Protein_Symbol; 12967_2025_7469_MOESM2_ESM.docx-4-Protein
Genes (92): AMN PTN AGR2 NBN RCOR1 EDIL3 FOSB ERBIN EGFL7 CSNK1D WAS ALDH3A1 TOP2B PPM1B ENTPD6 NPPC BANK1 LAT2 PXN DSG4 CRH STXBP3 AIFM1 STX8 FKBP1B PDGFC BTC NUCB2 YES1 NOS3 CALR RASA1 KIR3DL1 NCF2 LRP1 RASSF2 ATP6AP2 PRKAB1 INPPL1 BAMBI LHB ADGRG1 FABP9 PTK7 SERPINA9 MAP4K5 PGF METAP1 CAPG CA14 PSMA1 SMAD1 HAVCR1 NUB1 HPGDS ST3GAL1 CLSPN PLIN1 PRKRA CLEC1A FOXO1 PLXDC1 ENTPD2 TMPRSS15 FES MAGED1 TNNI3 PDP1 MAX LTA4H MAEA PTPRJ SIRT5 EPO RARRES1 CES2 ITGB1BP1 VASH1 GALNT10 CALCA PVALB PDCD1 BID RRM2B PON2 DPP6 ENAH CNTN2 FGR CA12 TIGAR MVK

Column: 12967_2025_7469_MOESM2_ESM.docx-3-Unnamed_0
Genes (5): WNT3A PDGFRB CCL5 CCL3 MMP2
